Paper: PMC8476888
Gene lists read by software from the paper's tables and supplementary files (Rummagene). Names were converted to human gene symbols, whatever the organism studied; row order is not kept.

Column: Table_4.xlsx-工作表1-Putative_target_genes_of_FOXA3
Caption: are associated with ChIP-seq peaks above were considered as putative target genes of FOXA3 (**Supplementary Table 4**)  Click here for additional data file
Genes (2048): A1BG, AADAT, AASDHPPT, AASS, ABCA1, ABCB10, ABCB4, ABCC3, ABCC4, ABCD3, ABHD14A-ACY1, ABHD15, ABHD4, ABHD8, ABLIM1, ABTB1, ACAD11, ACAD9, ACADM, ACADS, ACAP2, ACE2, ACSF2, ACSL3, ACTR2, ACVR2B, ACYP2, ADAM10, ADAM22, ADAMTSL4, ADAR, ADAT1, ADD1, ADD3, ADGRG1, ADGRG3, ADGRG6, ADGRL2, ADH6, ADNP, ADRA1D, ADSS2, AEBP2, AFF1, AFG2A, AGL, AIFM2, AK1, AKAP11, AKAP12, AKIRIN2, AKR1C3, ALB, ALDH3A2, ALG10, ALG10B, ALG13, ALG1L2, ALKBH3, ALMS1, ALPK2, AMER1, AMMECR1, ANAPC1, ANAPC10, ANAPC11, ANG, ANGEL2, ANK2, ANKEF1, ANKFY1, ANKIB1, ANKRA2, ANKRD1, ANKRD17, ANKRD42, ANKRD50, ANKRD52, ANKRD65, ANKRD9, ANLN, ANP32E, ANTXR1, ANXA4, AP1S2, AP3B1, AP4E1, APC, APOA2, APOC1, APOC2, APOE, APOF, APOH, APOL1, APOOL, APPL1, AQP3, ARFGEF1, ARFGEF2, ARFIP1, ARHGAP18, ARHGAP26, ARHGAP29, ARHGAP33, ARHGAP40, ARHGEF11, ARHGEF40, ARID1B, ARID2, ARL13B, ARL15, ARL6, ARL6IP1, ARL8A, ARMCX5, ARPIN, ARRB2, ARRDC4, ART4, ASAP1, ASAP2, ASB7, ASB8, ASCC3, ASGR1, ASH1L, ASPDH, ASPM, ASPSCR1, ASXL2, ATAD2, ATAD5, ATE1, ATF3, ATF7IP, ATG2A, ATG2B, ATM, ATP11A, ATP11C, ATP2B1, ATP2B4, ATP6V0A2, ATP6V0C, ATP6V1C1, ATP7A, ATP9A, ATR, ATRIP, ATRX, ATXN7L1, AVPI1, AXIN2, AZGP1, B3GNT3, BACC1, BAIAP2L1, BAIAP2L2, BATF2, BAZ1A, BAZ1B, BAZ2B, BBC3, BBS1, BBS10, BBS5, BCAN, BCAS1, BCKDHB, BCL3, BCL6, BCOR, BDH1, BEAN1, BEND3, BIN1, BIRC6, BIRC7, BLM, BLTP2, BLTP3A, BLVRB, BLZF1, BMF, BMI1, BMP4, BMPR1A, BMS1, BOC, BPIFB2, BPTF, BRCA2, BRI3, BRIP1, BRPF3, BRWD3, BSCL2, BTAF1, BTBD19, BTBD3, BUB1, BUB1B, BZW1, C11orf96, C12orf76, C17orf100, C19orf33, C1GALT1, C1S, C2CD5, C5AR1, C5orf24, C5orf34, C7orf25, C8B, C8orf58, CA9, CAAP1, CACNB4, CADM1, CALD1, CAMSAP1, CAMSAP2, CAMTA1, CAND1, CAPN2, CAPRIN1, CAPZA2, CASP2, CASP8, CBL, CBLB, CBX2, CC2D1B, CCAR1, CCDC112, CCDC138, CCDC14, CCDC150, CCDC159, CCDC186, CCDC24, CCDC28A, CCDC88A, CCDC93, CCM2, CCNB1IP1, CCND1, CCNT1, CCP110, CCR7, CD14, CD151, CD2AP, CD302, CD55, CD68, CDA, CDC14A, CDC26, CDC27, CDC34, CDC42BPA, CDC45, CDC5L, CDC6, CDC7, CDCA2, CDIN1, CDK12, CDK13, CDK18, CDK19, CDK6, CDK8, CDKN1A, CDKN2A, CDKN2D, CDR2L, CEACAM1, CEBPB, CEBPD, CEMIP, CENPE, CENPF, CENPI, CENPO, CEP120, CEP135, CEP152, CEP162, CEP290, CEP295, CEP350, CEP41, CEP78, CEP83, CEP85L, CERS6, CES1, CFAP126, CFAP69, CFDP1, CGNL1, CGREF1, CHAC2, CHD1, CHD4, CHD6, CHD7, CHD8, CHD9, CHDH, CHIC2, CHKA, CHM, CHRNE, CHST15, CHST7, CHSY1, CIDEC, CILK1, CIT, CITED2, CITED4, CKAP2, CKAP2L, CKAP5, CLASP2, CLCF1, CLCN4, CLCN5, CLDN6, CLHC1, CLIC3, CLIC4, CLINT1, CLIP1, CLOCK, CLSPN, CLTB, CLTC, CLU, CMC1, CNOT1, CNTRL, COL16A1, COL27A1, COL2A1, CORO1A, CORO6, COX10, COX7A2, CPB2, CPD, CPEB3, CPN1, CPNE3, CPS1, CPSF4L, CPSF6, CPSF7, CRACR2B, CREB3L2, CREBRF, CRIP1, CRIP3, CRYBG3, CRYL1, CSNK1E, CSPP1, CSTA, CSTF2, CTDSPL2, CTF1, CTNNB1, CTPS1, CTR9, CTSD, CTTNBP2NL, CTU1, CUL4B, CYB561D1, CYB5A, CYB5R4, CYBA, CYP1A1, CYP27A1, CYP2S1, CYP4F3, CYTH3, DAG1, DARS2, DBNDD1, DCAF17, DCAF5, DCBLD1, DCBLD2, DCDC2, DCLRE1C, DCP2, DCPH1, DDC, DDI2, DDIAS, DDIT4, DDX17, DDX18, DDX21, DDX3X, DDX42, DDX46, DDX6, DENND3, DENND4C, DENND5B, DEPDC1, DEPTOR, DGCR8, DHCR24, DHFR, DHRS3, DHX15, DHX29, DHX33, DHX34, DHX8, DHX9, DIAPH3, DICER1, DIRAS1, DIS3L, DISC1, DIXDC1, DLK2, DMKN, DMPK, DMTN, DMXL1, DMXL2, DNA2, DNAAF2, DNAJB4, DNAJC10, DNAJC12, DNAJC15, DNAJC19, DNAL1, DNALI1, DNASE1L1, DNM1, DNPH1, DOC2A, DOCK5, DOCK7, DOLK, DPY19L3, DPY19L4, DPYSL2, DRAP1, DSC2, DSCC1, DSN1, DSP, DTL, DTX4, DUSP18, DUSP19, DVL1, DYNC1H1, DYNC2I1, DYRK2, DYRK3, E2F7, ECT2, EDEM1, EDEM3, EEA1, EFCAB10, EFHD1, EFNA2, EFR3A, EGR1, EHD2, EID2, EIF1AX, EIF3A, EIF4EBP3, EIF4G2, EIF5, ELF1, ELF3, ELF5, ELK3, ELOVL2, EMD, EME2, EML2, EMP2, ENAH, ENC1, ENDOG, ENO4, ENPP1, ENTPD2, ENTPD7, ENTPD8, EPB41L2, EPB41L5, EPO, EPRS1, ERC1, ERCC4, ERCC6, ERCC6L2, ERLIN2, ERN1, ERV3-1, ESCO1, ESCO2, ESPL1, ETV3, EVI5L, EVPL, EWSR1, EXO1, EXOC2, EXOC5, EXOC6B, EXOC7, EXOSC2, EZH2, F10, F11, FAABTP, FAAP20, FABP1, FADS1, FAH, FAM111A, FAM117A, FAM131A, FAM135A, FAM13A, FAM13C, FAM156A, FAM161A, FAM169A, FAM171A2, FAM184A, FAM199X, FAM3A, FAM43A, FAM50B, FAM76B, FANCB, FANCD2, FANCF, FANCI, FARP1, FARP2, FAT1, FAXDC2, FBXL14, FBXL17, FBXO16, FBXO25, FBXO28, FBXO38, FBXO4, FBXO5, FBXO9, FCHO1, FDXACB1, FER, FERRY3, FGA, FGB, FGFR1, FGFR1OP2, FGG, FGL1, FHL2, FHOD1, FIGNL1, FILIP1L, FKBP1B, FKBP5, FLT3LG, FLYWCH2, FMNL2, FMO5, FNDC3A, FNDC3B, FNDC4, FNIP2, FOS, FOSB, FOSL1, FOSL2, FOXA2, FOXA3, FOXO1, FOXRED2, FRAS1, FRK, FRMD3, FRMD5, FRRS1, FRS2, FRYL, FSBP, FSD1L, FST, FTCDNL1, FUBP3, FUS, FUT8, FUZ, FXYD2, FZD3, G2E3, G6PC1, GAB1, GABARAPL1, GABPA, GAD1, GADD45A, GADD45B, GALK1, GALNT4, GAN, GAS2L3, GBP2, GCC2, GCKR, GCLM, GDF15, GDF7, GDPD1, GDPD5, GEMIN5, GFPT1, GGT5, GHRL, GINS1, GINS2, GINS4, GKAP1, GLCE, GLS2, GLTP, GLYR1, GMFG, GNB1L, GNG5, GNL3L, GNMT, GNPDA2, GNPTAB, GOLGA1, GOLT1A, GON4L, GOPC, GORAB, GOSR1, GOT1, GPATCH2L, GPATCH8, GPER1, GPHRA, GPR157, GPR3, GPR39, GPSM1, GPX3, GPX4, GPX8, GRB14, GRB7, GREB1, GRINA, GSK3B, GSTO1, GTF2H3, GTF2I, GUK1, GXYLT2, H1-4, H2BC15, H2BC17, H3-3A, H3C2, HACD2, HAGHL, HAL, HAUS3, HAUS6, HAUS8, HAVCR1, HBQ1, HCAR1, HCAR3, HDAC5, HEATR1, HEATR5B, HEBP2, HECTD4, HELB, HELLS, HELZ, HES4, HFE, HGD, HGFAC, HIGD1A, HILPDA, HIPK3, HJURP, HLCS, HMBOX1, HMGA2, HMGCL, HNRNPA1L2, HNRNPA2B1, HNRNPA3, HNRNPLL, HNRNPM, HNRNPU, HOMEZ, HOOK1, HOXA3, HOXA4, HP, HPCAL1, HPN, HPS3, HPX, HS6ST1, HSD17B2, HSH2D, HSPA13, HSPA4L, HSPA8, HSPBAP1, HTT, HUNK, HUWE1, HYCC1, HYKK, IARS1, ICAM2, ICE1, IDE, IFI6, IFIH1, IFIT5, IFITM2, IFT172, IFT20, IFT22, IFT46, IFT54, IFT56, IFT80, IFT81, IFT88, IGDCC3, IGF2BP1, IGF2BP3, IGF2R, IGFBP1, IGSF23, IGSF8, IKBKE, IKZF4, IL12A, IL15RA, IL17D, IL1R1, IL1R2, IL32, IL40, IL6ST, INAFM1, INCENP, ING2, INO80, IPO11, IPO8, IQGAP1, IQGAP2, IREB2, IRF1, IRX3, ISG15, ISG20, ISL2, ISM1, ISM2, ITGA10, ITGA6, ITIH3, ITIH4, ITPR1, ITPR2, ITPR3, ITPRIPL1, IVNS1ABP, IZUMO4, JADE1, JAK2, JDP2, JMJD7-PLA2G4B, JOSD2, JRK, JUNB, KALRN, KBTBD7, KBTBD8, KCNIP2, KCNJ10, KCNMB4, KCTD13, KCTD14, KCTD18, KCTD20, KCTD7, KDM2B, KDM3B, KDM8, KHDRBS3, KIAA0513, KIAA1191, KICS2, KIDINS220, KIF11, KIF14, KIF16B, KIF17, KIF18B, KIF1B, KIF20B, KIF21A, KIF27, KIF2A, KIF3A, KIF3B, KIZ, KLB, KLHL23, KLHL24, KLHL27, KLHL5, KLHL8, KMT2A, KMT2C, KNG1, KPNA3, KRAS, KRCC1, KREMEN2, KRIT1, KSR1, LAMC1, LAP3, LBR, LCN15, LDHD, LEMD3, LFNG, LGALS1, LGALS3, LGR5, LHFPL2, LIG1, LIN28B, LIN54, LIN7B, LIN9, LIPH, LMBR1, LMLN, LMNB1, LNP1, LNPEP, LOC728392, LOX, LPAR6, LPCAT4, LPIN1, LRBA, LRCH3, LRG1, LRP1, LRP10, LRP11, LRR1, LRRC45, LRRC75B, LRRCC1, LSM11, LTN1, LUC7L2, LUZP1, LY96, LYN, LYRM2, LYRM7, LYSMD3, LYSMD4, MAB21L3, MACF1, MACROD1, MACROH2A2, MAD2L2, MAFF, MAFK, MAGT1, MAL2, MALT1, MAN1A1, MAN1A2, MAP2K2, MAP2K6, MAP3K1, MAP3K3, MAP3K9, MAP4K4, MAP4K5, MAPDA, MAPK1, MAPK3, MAPK8IP2, MAPRE3, MARCHF2, MARCKS, MARVELD3, MASP1, MAST1, MASTL, MATCAP2, MATN3, MB21D2, MBNL2, MBNL3, MBTPS1, MBTPS2, MCM10, MCM3, MCM5, MCM6, MCM7, MCM9, MCMBP, ME2, MECP2, MED1, MED13, MED13L, MED14, MED6, MED7, MEF2B, MEF2D, MEGF9, MEP1A, MET, METAP1D, MFSD6, MGST3, MIA2, MIB1, MICAL2, MID1IP1, MIEN1, MIER3, MIOX, MIPOL1, MIS18A, MIS18BP1, MISP, MKI67, MLEC, MLH1, MLKL, MMS22L, MNS1, MOB1B, MOB3C, MOCS3, MOGAT3, MON2, MORC4, MORN1, MOSPD3, MPC1, MPHOSPH9, MREG, MROH8, MRPL33, MRPL34, MSANTD3, MSANTD4, MSH2, MSH6, MSX1, MT1E, MT1G, MT1X, MT2A, MTAP, MTARC2, MTDH, MTF2, MTG2, MTHFS, MTMR12, MTMR6, MTR, MTRR, MTURN, MUSTN1, MXD1, MXD4, MXRA7, MYBPHL, MYCBP2, MYCL, MYH10, MYL12A, MYL12B, MYL6, MYO18A, MYO1A, MYO5B, MYO5C, MYSM1, N4BP2L1, NAA40, NAA50, NACC2, NAF1, NAGS, NANOS1, NANP, NAT1, NAT10, NAT14, NAT8, NAV2, NBEAL1, NBL1, NBPF3, NCAPG2, NCAPH, NCKAP1, NCOA2, NCR3LG1, NDC1, NDRG1, NDUFA3, NDUFA7, NDUFAF6, NDUFS8, NDUFV2, NDUFV3, NEDD4, NEK1, NEK4, NEK8, NEK9, NEMF, NEMP1, NEO1, NET1, NEU3, NEURL2, NF1, NFATC2, NFATC2IP, NFATC3, NFE2L3, NFKB1, NFXL1, NFYB, NICOL1, NID1, NIN, NIPSNAP1, NKD1, NLRC4, NME6, NOC3L, NOL11, NOL12, NOL8, NOP58, NPDC1, NPTXR, NR0B2, NR1I2, NR1I3, NR4A1, NRARP, NRIP1, NRN1L, NRP1, NRTN, NT5M, NUCLEOLIN, NUDT13, NUDT8, NUGGC, NUP160, NUP188, NUP205, NUP210, NUP35, NUP88, NUPR1, NXPH4, NYAP1, OAS3, OBSL1, OFD1, OIP5, OLFML3, ONECUT1, OPTN, ORC3, ORM1, ORM2, ORMDL3, OSBPL11, OSER1, OSGEPL1, OSGIN1, OSR1, OSR2, OST4, OTUD1, OTUD3, OTUD4, P2RX4, PABIR1, PABIR2, PABPN1, PAH, PAK1, PALLD, PALM, PALMD, PAN3, PANK1, PANX2, PAQR6, PAQR8, PARL, PAWR, PBRM1, PBXIP1, PCBD2, PCDHB2, PCF11, PCGF1, PCNT, PCOLCE, PCSK9, PCYOX1, PCYT1A, PCYT1B, PDE11A, PDE12, PDE4DIP, PDE7A, PDE8A, PDK1, PDK3, PDLIM7, PDP1, PDS5A, PDS5B, PDXP, PDZK1, PECR, PEG3, PELI3, PEMT, PER1, PEX12, PEX16, PFAS, PFKFB3, PFKFB4, PGAP1, PGF, PGM2, PHACTR4, PHF11, PHF14, PHF20L1, PHIP, PHLDA3, PHPT1, PHTF1, PHYH, PI4K2B, PIAS1, PIGA, PIGK, PIGL, PIGM, PIGZ, PIK3AP1, PIK3C2A, PIK3IP1, PIK3R1, PIKFYVE, PIM1, PIM3, PINK1, PKN1, PKN2, PKP2, PLA2G12B, PLA2G2A, PLAGL1, PLCH1, PLEKHA8, PLEKHG6, PLEKHH1, PLEKHO1, PLIN2, PLIN4, PLIN5, PLK2, PLK3, PLK4, PLOD2, PLS3, PLXNA2, PMM1, PNPLA2, PNRC2, POFUT3, POGLUT1, POLA1, POLA2, POLD3, POLD4, POLE, POLE2, POLI, POLK, POLQ, POLR1A, POLR1F, POLR2B, POLR2F, POLR2G, POMK, POP1, POU2AF3, PPAN-P2RY11, PPARD, PPARG, PPARGC1A, PPAT, PPM1H, PPM1L, PPP1R12B, PPP1R8, PPP1R9A, PPP2R1B, PPP2R5A, PPP2R5B, PPP6R3, PPTC7, PRAP1, PRC1, PRDM10, PRELID2, PREPL, PRKACB, PRKCA, PRKDC, PRMT3, PRMT6, PRMT7, PROSER2, PROSER3, PROX1, PROZ, PRPF38A, PRPF38B, PRR14L, PRRC2C, PSD4, PSMG4, PSPC1, PTAR1, PTBP2, PTCH1, PTER, PTPN11, PTPN14, PTPN4, PTPRG, PTS, PURB, PWWP2B, PXYLP1, PYROXD1, QKI, QPCT, QSER1, QSOX1, RAB12, RAB23, RAB26, RAB3A, RAB40B, RAB42, RAB43, RAB9A, RABAC1, RABGAP1L, RAD50, RAD51B, RAD52, RAD54L, RAI14, RALGDS, RANBP2, RANBP6, RAP1GAP, RAPGEF6, RAPH1, RARA, RASD1, RASGRF2, RASSF8, RB1, RBBP4, RBBP9, RBL1, RBM24, RBM25, RBM27, RBM45, RBM5, RBMX, RBP4, RBPMS, RBSN, RC3H2, RELB, RELN, REST, REV3L, RFC3, RFC5, RFWD3, RFX3, RFX7, RGCC, RGS10, RGS3, RGS5, RHBDD2, RHBDL1, RHOBTB3, RHOC, RHOD, RHOF, RIGI, RIMOC1, RINT1, RLF, RMDN2, RNASEK, RND1, RND2, RNF128, RNF144A, RNF145, RNF19B, RNF207, RNF43, RNF6, RNFT1, ROCK1, ROCK2, ROR1, RP2, RPL21, RPL22L1, RPL23A, RPL27, RPL28, RPL35A, RPL36A, RPL37, RPL39, RPL7L1, RPLP1, RPS10-NUDT3, RPS13, RPS15A, RPS21, RPS4Y1, RPS6KA3, RRAS, RRM1, RRP15, RRP1B, RRP7A, RSBN1, RSF1, RTN2, RTN4RL2, S100A14, S100P, S1PR2, SAA4, SACK1D, SACM1L, SACS, SAMHD1, SANBR, SAP30, SAPCD2, SASS6, SAT1, SAT2, SATB2, SAXO6, SBK2, SBNO2, SCAF11, SCAF8, SCD, SCLT1, SCML1, SCML2, SCN1A, SCNN1A, SCRN2, SCYL3, SDC4, SDCBP2, SDE2, SEC24A, SECISBP2L, SEL1L, SEMA3F, SEMA6C, SENP1, SEPHS2, SERGEF, SERHL2, SERINC2, SERINC5, SERPINA11, SERPINA7, SERPINC1, SERPINE1, SERPING1, SERTAD1, SESN3, SETBP1, SETX, SFPQ, SFT2D2, SGK2, SGK3, SGPL1, SH2D3A, SH2D4A, SH2D5, SH3BGR, SH3GLB2, SH3PXD2A, SH3RF2, SHC2, SHCBP1, SHH, SHPRH, SHQ1, SIGIRR, SIK2, SIKE1, SIPA1L1, SIX1, SKAP2, SKIC3, SLC10A5, SLC10A7, SLC12A2, SLC13A3, SLC13A5, SLC16A13, SLC16A5, SLC18B1, SLC22A9, SLC23A1, SLC24A1, SLC25A25, SLC25A27, SLC25A28, SLC25A46, SLC25A47, SLC26A2, SLC26A6, SLC27A2, SLC29A2, SLC2A2, SLC30A6, SLC30A9, SLC35A3, SLC35A5, SLC35B4, SLC35D1, SLC35E2B, SLC35E3, SLC35F5, SLC35G1, SLC36A1, SLC37A2, SLC38A3, SLC39A10, SLC39A14, SLC40A1, SLC41A2, SLC44A1, SLC48A1, SLC4A11, SLC4A7, SLC50A1, SLC51A, SLC5A10, SLC5A3, SLC6A11, SLC7A2, SLC8B1, SLC9A8, SLCO4A1, SLK, SLTM, SMAD5, SMARCA5, SMARCAD1, SMARCC1, SMC2, SMC6, SMCO4, SMG1, SMIM1, SMIM15, SMPDL3A, SMYD4, SNAI1, SNAP23, SNRK, SNRNP200, SNRNP48, SNTA1, SNTB1, SNX18, SNX22, SNX29, SNX30, SOAT2, SORL1, SOS2, SOX4, SOX5, SOX6, SP110, SP4, SPARC, SPAST, SPATA33, SPATS2L, SPEN, SPIN2B, SPIN3, SPIN4, SPINK4, SPOCK2, SPSB1, SPX, SREBF1, SRFBP1, SRGAP1, SRRM1, SRRT, SRSF1, SRSF10, SRSF11, SRSF3, SRSF6, SRSF8, SRXN1, SSRP1, SSTR5, SSX2IP, ST3GAL6, ST6GALNAC4, ST6GALNAC6, ST7L, STAG1, STAG2, STAM2, STAP2, STARD4, STK11, STK38L, STOM, STRN, STT3B, STXBP5, STXBP6, SUCO, SUDS3, SULT2A1, SUOX, SUPT16H, SUPT20H, SUV39H2, SUZ12, SVIL, SWSAP1, SYBU, SYN3, SYNCRIP, SYNM, SYP, SYTL1, TAF1, TAF10, TAF1B, TAF2, TAF6L, TAF9B, TARDBP, TBC1D10A, TBC1D16, TBC1D4, TBC1D8, TBC1D8B, TBCEL, TBL1X, TBX3, TBX6, TCF7, TCP11L1, TDP1, TES, TESK2, TET2, TET3, TFAM, TFB1M, TFDP1, TFPI, TFR2, TGFBR1, TGFBR2, TGFBR3, TGIF1, TGOLN2, TGS1, THADA, THAP3, THAP6, THAP8, THEM4, THOC2, THPO, THRB, TIA1, TICAM1, TICRR, TIGD2, TIMP2, TIPIN, TJP2, TLDC2, TM4SF5, TM6SF2, TMED7, TMEM120A, TMEM131, TMEM134, TMEM161A, TMEM183A, TMEM184C, TMEM187, TMEM190, TMEM209, TMEM212, TMEM219, TMEM234, TMEM245, TMEM258, TMEM278, TMEM37, TMEM38B, TMEM45A, TMEM51, TMEM52, TMEM60, TMEM62, TMEM67, TMEM87B, TMEM8B, TMEM91, TMPO, TMPPE, TMSB10, TMT1B, TMTC2, TMX3, TNFAIP3, TNFRSF19, TNFSF10, TNFSF14, TNFSF4, TNK2, TNNC1, TNPO1, TNS1, TNS2, TOE1, TONSL, TOP1, TOP2A, TOP6BL, TOR1AIP1, TOX3, TP53BP1, TP53BP2, TP53INP2, TP53RK, TPM2, TPRN, TPX2, TRAF3IP2, TRAF4, TRAM1, TRAPPC11, TRAPPC6A, TRIB2, TRIM14, TRIM2, TRIM21, TRIM24, TRIM33, TRIM45, TRIM71, TRIO, TRIP11, TRIP12, TRMT10A, TRMT10C, TRO, TRPC1, TRPM7, TRPT1, TRUB1, TSEN2, TSHZ1, TSKU, TSLIG3A, TSNARE1, TSPAN33, TSPAN7, TSR1, TSTD2, TTBK2, TTC12, TTC14, TTC23, TTC28, TTC39A, TTC39C, TTF2, TTLL5, TTPAL, TTR, TUBA4A, TUBB2A, TUBB2B, TUG1, TVP23C-CDRT4, TXN, TXNRD1, TYMP, TYW1, U2SURP, UACA, UBA3, UBA7, UBALD2, UBE4A, UBL5, UBLCP1, UBN2, UBQLN2, UBR1, UBR3, UBXN2B, UBXN6, UBXN7, UCN2, UEVLD, UGGT1, UGGT2, UHRF1, ULK1, UNC119, UNC5CL, UNG, UQCC6, URB2, USP1, USP13, USP14, USP28, USP33, USP34, USP40, USP45, USP53, USP54, USP6NL, USP8, USP9Y, UTP14A, UTP20, UVSSA, VAMP2, VAMP8, VANGL1, VASH2, VCAN, VEGFA, VILL, VPS13A, VPS13B, VPS26A, VPS35, VPS36, VPS37D, VPS4B, VRK1, VRK2, VRK3, VTA1, VTN, VWA1, VWA2, WASF1, WASF3, WBP1, WBP11, WBP2, WDFY1, WDFY2, WDR25, WDR35, WDR41, WDR7, WDR72, WDR73, WDSUB1, WNK1, WNK4, WSB2, XPO1, XPO4, XPO5, XRCC2, XRCC5, XRN2, YAP1, YIF1A, YPEL5, YTHDC2, YTHDF3, YWHAG, ZAP70, ZBED3, ZBED8, ZBED8L, ZBTB11, ZBTB14, ZBTB21, ZBTB33, ZBTB37, ZBTB38, ZBTB40, ZBTB6, ZC3H10, ZC3H4, ZC3HAV1L, ZCCHC14, ZCCHC2, ZCCHC3, ZDHHC20, ZER1, ZFHX3, ZFP36L1, ZFP62, ZFP69, ZFP82, ZFR, ZFY, ZFYVE1, ZFYVE16, ZFYVE9, ZHX2, ZIM2, ZKSCAN2, ZKSCAN8, ZMPSTE24, ZMYM1, ZMYM2, ZMYM4, ZMYND11, ZMYND15, ZMYND8, ZNF101, ZNF106, ZNF107, ZNF114, ZNF117, ZNF12, ZNF121, ZNF14, ZNF142, ZNF148, ZNF17, ZNF180, ZNF181, ZNF184, ZNF2, ZNF202, ZNF222, ZNF234, ZNF260, ZNF267, ZNF268, ZNF273, ZNF276, ZNF280C, ZNF281, ZNF283, ZNF286A, ZNF292, ZNF296, ZNF318, ZNF32, ZNF322, ZNF326, ZNF333, ZNF346, ZNF354B, ZNF362, ZNF367, ZNF37A, ZNF395, ZNF397, ZNF398, ZNF419, ZNF426, ZNF429, ZNF43, ZNF431, ZNF440, ZNF443, ZNF446, ZNF480, ZNF496, ZNF510, ZNF512B, ZNF513, ZNF514, ZNF518A, ZNF529, ZNF551, ZNF552, ZNF556, ZNF566, ZNF572, ZNF573, ZNF579, ZNF580, ZNF584, ZNF585A, ZNF587, ZNF587B, ZNF589, ZNF594, ZNF600, ZNF614, ZNF616, ZNF619, ZNF620, ZNF625, ZNF628, ZNF638, ZNF641, ZNF680, ZNF691, ZNF695, ZNF70, ZNF704, ZNF721, ZNF746, ZNF749, ZNF75D, ZNF770, ZNF773, ZNF778, ZNF783, ZNF786, ZNF789, ZNF792, ZNF799, ZNF839, ZNF841, ZNF891, ZNF92, ZNRF1, ZNRF3, ZRANB2, ZRANB3, ZSCAN12, ZSCAN16, ZSCAN26, ZSCAN29, ZSWIM5, ZW10, ZWINT

Column: Table_5.xlsx-工作表1-HHEX_TARGET_GENES
Caption: of FOXA3 (Supplementary Table 4). A list of 1011 putative target genes of HHEX (**Supplementary Table 5**)  Click here for additional data file
Genes (892): A2M, AANAT, ABCC5, ABCF3, ACAT2, ACE2, ACKR2, ACO2, ACSL6, ACTMAP, ADAP2, ADAT2, ADH4, ADHFE1, ADIPOR2, ADK, ADNP, AFG1L, AFP, AGA, AGO3, AGPAT1, AGT, AHCTF1, AHI1, AHSG, AJUBA, AKAP9, AKT1S1, ALAS1, ALDH3A2, ALDH6A1, ALDH9A1, ALG10B, ALKBH3, ALOXE3, ALS2CL, AMACR, AMBP, AMBRA1, ANAPC13, ANGPTL8, ANKFY1, ANKRD24, ANKS4B, ANLN, AP1S3, APOA1, APOA2, APOC3, APOF, ARHGAP24, ARHGEF1, ARHGEF2, ARID1A, ARL6IP6, ARMC7, ARSB, ARSF, ASB1, ASGR2, ASPSCR1, ATAD3A, ATP2B4, ATP6V1D, ATXN2L, AURKA, AXIN2, BARHL1, BBOX1, BCL9, BDH1, BLOC1S2, BLTP2, BPHL, BPIFB2, BRCA1, BRD2, BUD31, C10orf88, C11orf91, C14orf119, C15orf61, C19orf38, C2, C20orf96, C2CD2L, C2CD5, C3orf38, C4BPB, C8A, CAAP1, CACYBP, CAGE1, CALU, CAMSAP2, CAPZA2, CATSPERG, CBX1, CBY1, CCDC107, CCDC126, CCDC137, CCDC163, CCDC191, CCDC192, CCDC28A, CCDC51, CCDC59, CCL20, CCN2, CCNG2, CCNP, CCT4, CDC73, CDK2AP2, CDK5RAP1, CDK7, CDKL3, CENPO, CENPU, CERT1, CFAP61, CFAP74, CGGBP1, CGRRF1, CHCHD2, CHD6, CHMP1A, CHMP4B, CHMP7, CISD2, CLDN14, CLDN7, CLIC1, CMBL, CMC2, CNOT4, CNOT8, CNST, COA5, COG3, COG6, COG8, COL4A3, COMMD1, COPS2, COPS7A, COQ10B, CORO7, COX15, COX18, COX19, COX6A1, CRB1, CRK, CRNKL1, CSAD, CSTF1, CTSA, CUL5, CUTC, CXCL2, CXXC1, CYB5R4, CYP2R1, CYP7A1, DAAM1, DAGLB, DAPK2, DCAF11, DCAF7, DCP1A, DCPH1, DCTN6, DCUN1D4, DCXR, DDX19B, DDX46, DDX50, DDX54, DDX55, DEAF1, DENND4A, DGAT2, DGKA, DHRS11, DIP2B, DLC1, DMGDH, DMXL2, DNAAF10, DNAI1, DNAJA3, DNAJB1, DNAJB12, DNAJC2, DOCK6, DPAGT1, DPP9, DSP, DSTYK, DUSP6, EEF1AKMT2, EEPD1, EFL1, EFNA1, EIF1B, EIF2AK4, EIF2B4, EIF2S1, EIF4A2, EIF4E2, EIF4G2, ELF2, ELMOD3, ELOA, ELP6, EME2, EML6, ENC1, ENO1, EPM2AIP1, EPS8, EPS8L2, ESF1, ESPL1, ESR2, ESYT2, ETV4, EVI5, EXOSC10, EXOSC3, F10, F2, F2RL1, FADS1, FAM161A, FAM186A, FAM227A, FAM3B, FANCD2, FARP2, FBXO24, FBXO33, FBXO34, FBXO38, FBXW11, FEZF1, FGA, FGFR1OP2, FITM2, FKBP11, FLYWCH2, FMC1, FMC1-LUC7L2, FNTB, FOXN3, FTO, FUS, FUT5, FXYD5, FZD3, G3BP1, G6PC1, GABARAP, GALK2, GALNT3, GALT, GANC, GAPDH, GAR1, GATA4, GATAD2A, GATC, GCHFR, GDF15, GEMIN5, GGA1, GLOD4, GLRA1, GLRX, GLT8D1, GLTPD2, GMNN, GNG4, GNS, GORASP2, GPATCH11, GPD2, GPI, GPR63, GPRC5C, GPX2, GRB7, GSTA4, GSTCD, GTF2H4, GTF3C3, GTPBP3, GUK1, H3-3B, H4C5, HACD3, HAL, HAPSTR1, HAX1, HDLBP, HEATR1, HEATR5A, HEATR5B, HEG1, HEMK2, HERC1, HILPDA, HK1, HLA-DMA, HLCS, HM13, HMG20A, HMGB1, HMGN2, HMGXB3, HNMT, HNRNPD, HPN, HRG, HTR5A, HUS1, HYAL4, HYPK, IDH1, IFT25, IFTAP, IL1RN, IMPA2, INHBE, INTS12, INTS13, INTS5, IP6K2, IPO11, IPO4, IQGAP1, IRS1, ITGB5, KANSL1, KAZALD1, KDM3A, KDM4C, KDM8, KIAA1217, KIAA1328, KLF5, KLHDC8B, KLHL27, KLHL9, KNTC1, KRTAP3-1, KYAT3, LAPTM4A, LARP1, LARP7, LCAT, LDLR, LDLRAD4, LEAP2, LGMN, LGR5, LIAT1, LIN52, LMBR1, LMO7, LOX, LPCAT3, LPXN, LRCH4, LRIG1, LRRC42, LRRC8E, LSM8, LTBP1, LTBP3, LUC7L2, LYRM7, LZTS3, M6PR, MAGOHB, MAP3K5, MAP3K8, MAPK8IP2, MASP1, MATCAP2, MDC1, MDH1, MDM4, MDP1, MED13, MED8, MEIS1, MEP1A, METTL13, METTL15, METTL17, METTL25, METTL3, MFSD11, MGST2, MIA2, MIF, MIGA2, MIX23, MLH1, MLLT3, MMACHC, MMADHC, MMP15, MOB4, MOGAT3, MORF4L1, MOSPD3, MPHOSPH9, MPI, MPP1, MPV17L2, MRM3, MRPL16, MRPL20, MRPL32, MRPL44, MRPL57, MRPS14, MRPS15, MRPS27, MRPS31, MRPS34, MSH5, MSX2, MTAP, MTF2, MTMR11, MTRFR, MTSS1, MYH9, N4BP1, NABP1, NAIF1, NAPA, NBEAL1, NBN, NBPF1, NBR1, NCBP2, NCBP2AS2, NCOA3, NCOR1, NDC1, NDUFAF1, NDUFAF5, NDUFS2, NEDD9, NEURL2, NEURL4, NFAT5, NFE2L2, NFIX, NFKBIA, NFKBIB, NIBAN1, NIBAN3, NIP7, NLGN1, NLN, NPM1, NR1D1, NR2F1, NRDE2, NRP1, NT5C3A, NUDT17, NUF2, NUP153, NUP210L, NUS1, NXN, OAZ2, OCIAD1, ODAD3, OLA1, OLFM1, ORC2, ORMDL1, OSBP, OSBPL6, PAM16, PARK7, PARP9, PCBP2, PCGF1, PCGF5, PCIF1, PCK1, PCM1, PDAP1, PDE4A, PDGFRB, PDK1, PDK4, PEAK1, PEF1, PEX3, PHF12, PHF5A, PHF8, PI4K2A, PIK3R1, PIP5K1C, PIPOX, PISD, PIWIL2, PKM, PLD1, PLEKHA6, PLG, PLK3, PLPBP, PLXNB1, PMM2, PMS1, PNLIPRP1, PNO1, PNPLA6, PNPLA8, POLK, POLR1F, POLR2H, POR, POU6F1, POU6F2, PPFIA3, PPOX, PPP1CC, PPP2CA, PPP2R3B, PPP2R3C, PPP2R5E, PRKAB2, PRKCI, PRKCSH, PRMT3, PRORP, PRPF3, PRR14L, PRUNE2, PSD4, PSMA2, PSMC2, PSMD3, PSTK, PTCH1, PTP4A2, PTRH2, PTRHD1, PWWP2A, QTMAN, QTRT2, RAB11A, RAB11FIP3, RAB27B, RAB31, RAB4B, RAB5IF, RABGGTA, RAD51, RAD54B, RAPGEF6, RASA1, RASSF1, RASSF4, RASSF5, RBFOX2, RBM23, RBM28, RBM45, RBMXL1, RBPJ, RCAN1, RCL1, RCN1, RER1, RETSAT, RFX3, RGN, RGS20, RGS5, RIF1, RIOK1, RMND1, RNASEH2B, RNF10, RNF111, RNF130, RNF138, RNF14, RNF149, RNF19B, RNF220, RNF6, ROCK1, RPF1, RPGRIP1L, RPL13A, RPL23, RPL23A, RPL27, RPL27A, RPL5, RPL8, RPLP0, RPLP1, RPS15A, RPS7, RREB1, RSPH3, RSRC2, RSRP1, RTTN, RUFY1, RXRB, SACS, SAE1, SARM1, SBDS, SCAMP2, SCAPER, SCARF2, SCFD1, SCN4A, SCRT1, SCUBE1, SDR39U1, SEC14L5, SEC22B, SEC23B, SEC31A, SEH1L, SELENOP, SEMA4C, SEPTIN2, SEPTIN8, SERINC4, SERPINA11, SERPINE1, SERPINF1, SESN3, SETD5, SF3A3, SF3B5, SFI1, SFN, SFXN5, SGF29, SGK1, SGO2, SH2B1, SH2D6, SH3YL1, SHFL, SIAH1, SIRT2, SIRT6, SKA3, SLC11A2, SLC13A3, SLC13A5, SLC16A1, SLC16A13, SLC25A12, SLC25A23, SLC25A25, SLC25A42, SLC27A5, SLC35A3, SLC38A10, SLC38A6, SLC39A4, SLC45A4, SLC4A1AP, SLC7A6, SMARCD2, SMG5, SMG7, SMIM13, SNAP23, SNAPIN, SNRPA, SNRPA1, SNRPB, SNRPB2, SNX17, SOD2, SORBS2, SORBS3, SORT1, SP5, SPAG7, SPAG9, SPATA1, SPATA33, SPCS1, SPECC1, SPRED2, SPRY1, SRARP, SRC, SRCAP, SREBF2, SRI, SRSF2, SSBP1, SSTR5, STAM2, STAT1, STAT3, STAT6, STK10, STMN3, STX16, STX18, STX3, STYK1, SUMF2, SUN3, SUPT7L, SWT1, SYBU, SYPL1, SZT2, TACO1, TAF1, TAF6L, TANK, TARS2, TBC1D17, TBC1D19, TBC1D22B, TBC1D23, TBC1D8, TBC1D9, TBL1X, TBX15, TBX3, TBX6, TCP11L2, TDRD3, TECR, TEFM, TENT5A, TESK2, TF, TFB2M, TFF1, TFF3, TFG, TFRC, TGFBI, THADA, THAP7, TIGD1, TIGD6, TIMELESS, TIMM22, TIPARP, TK1, TLE3, TLE4, TMA7, TMCO6, TMED1, TMED4, TMEM101, TMEM106C, TMEM18, TMEM186, TMEM217, TMEM248, TMEM258, TMEM267, TMEM39A, TMEM52, TMEM79, TMEM87A, TMUB2, TNFRSF21, TNPO1, TNRC18, TOB2, TOMM40, TOR1AIP1, TPH2, TPRG1L, TPT1, TRAPPC3, TRIAP1, TRIB1, TRIM41, TRIM44, TRIM52, TRMT1L, TRMT61B, TSLIG2, TSSC4, TTC27, TTC3, TTC32, TTI2, TTLL13, TTR, TUFM, TUT1, TVP23B, TYW1, U2AF2, UAP1, UBE2B, UBE2D3, UBE2M, UBE2O, UBE3C, UGGT1, UGT2A3, UGT2B10, UNC50, UNC93B1, UNK, UQCRC1, USF3, USP38, USP53, USPL1, UTRN, VARS1, VARS2, VMP1, VPS51, VTI1A, VTN, VWC2L, WDPCP, WDR25, WDR36, WDR38, WDR6, WNK1, WNK4, WSB2, YIF1A, ZBED5, ZBED8L, ZBTB10, ZBTB37, ZBTB38, ZBTB40, ZCCHC8, ZCWPW1, ZDHHC12, ZDHHC18, ZDHHC6, ZFHX3, ZFP62, ZFP91, ZGRF1, ZKSCAN2, ZMPSTE24, ZMYM1, ZNF106, ZNF23, ZNF250, ZNF318, ZNF326, ZNF335, ZNF384, ZNF484, ZNF501, ZNF592, ZNF594, ZNF684, ZNHIT3, ZNRD2, ZSCAN29, ZSCAN9, ZYX
